Source: Rummagene, which extracts columns of genes from supplementary tables. Genes are given as human symbols even where the study used another organism, and not in the table's order.

Genes (9): CCL5 CD80 CXCR4 FOS GATA3 IL2 IL7R ITGAX THY1
Column: medi-102-e35959.nxml--Gene_name
Caption: that act on the IL7R gene through a literature review,[20] as shown in Table **3**  Traditional Chinese medicines that target the 6 key genesIL2CXCR4CCL5THY1CCN2IL7R

Genes (6): CCL5 CCN2 CXCR4 IL2 IL7R THY1
Column: medi-102-e35959.nxml--Gene
Caption: that act on the IL7R gene through a literature review,[20] as shown in Table **3**  Traditional Chinese medicines that target the 6 key genesIL2CXCR4CCL5THY1CCN2IL7R

Paper: PMC10713177
